Paper: PMC6640078
Source: Rummagene, which extracts columns of genes from supplementary tables. Genes are given as human symbols even where the study used another organism, and not in the table's order.

Column: nihms-1517509.nxml--Marker
Caption: urinary DNA marker for prostate cancer. Additional investigational DNA-based urine markers are listed in **Table 4**  DNA methylation markersAPCC1orf114GSTP1PITX2RARB2RASSF1RASSF2TFAP2E
Genes (7): PITX2 RASSF2 RASSF1 GSTP1 APC CCDC181 TFAP2E
